Paper: PMC8899177
Gene lists read by software from the paper's tables and supplementary files (Rummagene). Names were converted to human gene symbols, whatever the organism studied; row order is not kept.

Column: JCMM-26-1421-s006.xlsx-Proteins_lost_in_3D-Unnamed_5
Caption: were identified only in the 2D samples. Mass spectrometry data are shown in Table **S3**  Table S3  Click here for additional data file
Genes (129): A1BG, ADAM10, ADAM12, ADAM9, ADAMTSL1, ADSS2, AEBP1, AFM, AGT, AHSG, AKR1C1, AMBP, ANGPTL4, ANP32B, APCS, APOA1, APOA4, APOB, APOE, APOM, ATP6AP2, AXL, AZGP1, B4GALT1, B4GAT1, BMP1, BTD, C3, C4A, C4BPA, CCBE1, CCDC80, CCN1, CCN5, CFH, CFHR1, CLEC11A, CLSTN1, COL11A1, COL12A1, COL14A1, COL4A1, COL4A2, COL5A2, COL7A1, COL8A1, COLEC12, COMP, CP, CSN1S1, CSPG4, DAG1, DKK3, DPT, DSG1, EDIL3, EFEMP1, EFEMP2, ENPP2, EXT2, F2, FBN2, FGA, GAS6, GNPTG, GOLM1, GREM1, H2AC4, HBA2, HBB, HMCN1, HRG, IGFBP3, IGFBP5, INHBA, ITGBL1, ITIH4, JCHAIN, KNG1, KRT17, KRT4, LAMA1, LAMA2, LGMN, LOX, LOXL1, LOXL3, MAN1A1, MASP1, MFAP2, MFAP4, MFAP5, MFGE8, MINPP1, MMP3, MXRA5, NDNF, NRP1, OAF, OLFML2B, OLFML3, ORM2, PAMR1, PCOLCE2, PDGFC, PF4, PLEK, PLTP, PPBP, PROS1, PRSS23, PTX3, QSOX1, RARRES1, RBP4, RNASE4, SCUBE3, SDCBP, SERPINC1, SERPIND1, SERPINE2, SERPING1, SPOCK1, SPON1, SPON2, SRPX, SRPX2, SSC5D, ZG16B

Column: JCMM-26-1421-s006.xlsx-Proteins_induced_in_3D-Unnamed_5
Caption: were identified only in the 2D samples. Mass spectrometry data are shown in Table **S3**  Table S3  Click here for additional data file
Genes (348): ABI1, ACADVL, ACAT1, ACAT2, ACBD3, ACIN1, ACOT7, ACP1, ADH5, ADK, ADPRS, AHCY, AHNAK2, AIFM1, AIMP1, AK1, AKAP12, AKR1C3, ALDOC, ALYREF, ANP32A, AP1M1, AP2A2, AP3M1, API5, APMAP, ATOX1, ATP5F1D, ATP5PB, ATP5PD, ATP6V1A, BAG2, BAG3, BAG6, BCLAF1, BLVRA, BUB3, CAND1, CAPN1, CAPZA2, CARS1, CAST, CAT, CBFB, CBR3, CBX1, CCAR2, CDC5L, CDK5RAP3, CDV3, CHCHD3, CHMP4B, CIRBP, CLIP2, CLTB, CNOT12, COLGALT1, COPE, COPS3, COPS4, COPS5, COPS6, COPS8, COX4I1, COX5B, CRELD2, CRK, CRKL, CSNK2A1, CSNK2A2, CTNNA1, CTSA, CTSC, CTTN, CUL4B, DARS1, DBNL, DCPS, DDAH1, DDAH2, DDX1, DDX17, DENR, DLD, DLST, DNAJC8, DNM1L, DPP3, DUSP3, DYNC1H1, DYNLL1, EFHD2, EIF1, EIF2B1, EIF2S2, EIF3G, EIF3I, EIF3L, EIF4B, EIF4E, EIF4G1, ELOB, ELOC, ENAH, ENO2, EPS15L1, ERAP1, ERP29, ESD, ETFA, ETFB, EWSR1, FAH, FAHD1, FARSB, FERMT2, FHL2, FKBP11, FKBP2, FKBP4, FKBP7, FKBP9, FLG2, FNTA, FUBP1, FXN, G3BP2, G6PD, GBE1, GBP1, GFUS, GLIPR2, GLOD4, GLUD1, GMFB, GORASP2, GPS1, GSS, GSTK1, GYG1, H1-0, H1-2, H2AC1, HADH, HADHB, HARS1, HEBP1, HGS, HIBADH, HINT1, HINT2, HK1, HMBS, HMGA2, HMOX1, HNRNPA3, HNRNPDL, HNRNPF, HNRNPM, HNRNPR, HNRNPUL2, HP1BP3, HSD17B4, HSPH1, IFI16, IKBIP, ILF2, IMMT, IMPA1, ISOC2, IST1, ITGA2, JPT2, KANK2, KHDRBS1, KHSRP, KPNA4, LAMTOR3, LARP1, LHPP, LIMA1, LMNB1, LPP, LRRFIP1, LSM7, LSM8, LUC7L, MAP1A, MAPK14, MAT2B, ME1, ME2, MESD, MLEC, MRI1, MT-CO2, MTHFD1, MYL9, NAGK, NAPA, NARS1, NDUFS6, NES, NHERF1, NIF3L1, NME1, NT5C, NUCKS1, NUDT21, NUDT5, NUMA1, OLA1, OPTN, OTUB1, OXCT1, PA2G4, PALLD, PARP1, PCBP2, PCYOX1, PDAP1, PDIA5, PFDN6, PHF5A, PHPT1, PICALM, PITHD1, PPCS, PPIF, PPME1, PPP1R12A, PPP1R14B, PPP1R18, PPP1R7, PPP2CA, PPP2R2A, PPP5C, PRDX4, PROCR, PRPF19, PSMA3, PSMB7, PSMC2, PSMC3, PSMD13, PSMD8, PSME1, PTGES3, PTGR1, PURA, PURB, RAB14, RAC1, RANBP2, RANGAP1, RARS1, RBM25, RBMX, RCC2, RIDA, RNPEP, RO60, RPE, RPL18, RPL37A, RPRD1B, RPS11, RPS14, RPS20, RPS23, RTCB, RTN4, RUVBL1, RWDD1, SAE1, SCARB2, SCP2, SCRN1, SEC13, SEC24D, SEC61B, SELENOF, SEPTIN9, SERPINB1, SF1, SF3A2, SF3B1, SF3B4, SGTA, SHMT2, SKP1, SLC25A6, SLK, SNRNP70, SNRPE, SNRPF, SNU13, SNX6, SNX9, SOD2, SPRYD4, SRM, SRP14, SRPRA, SRPRB, SRRT, SSBP1, SSRP1, STK24, STOML2, STX7, SUGT1, SUPT5H, TARDBP, TBL1XR1, TCEA1, TES, TFG, TGOLN2, THRAP3, TIGAR, TMED7, TMOD3, TMPO, TP53BP1, TPD52L2, TPR, TRIP10, U2AF1, U2AF2, UBAP2L, UBE2I, UBE2M, UBE2V1, UBE2V2, UCHL3, UGDH, USO1, USP14, VPS26A, VPS26B, VPS29, VPS35, VTA1, WASHC2A, XRN2, YBX3, ZRANB2

Column: JCMM-26-1421-s002.xlsx-Sheet1-Gene_Symbol
Caption: or <−2 and with statistical significance (FDR < 0.05) were taken into account (Table **S1**)  Table S1  Click here for additional data file
Genes (2261): A2M, A4GALT, AADAT, ABCA1, ABCA5, ABCA6, ABCA8, ABCA9, ABCB7, ABCC3, ABCD4, ABHD14B, ABL2, ABRAXAS1, ABTB1, ABTB3, ACADSB, ACAP2, ACAT2, ACE, ACLY, ACOT9, ACOX2, ACP2, ACSF2, ACSL1, ACSM3, ACSS3, ACTB, ACTN4, ACVR1B, ADA, ADAM19, ADAM22, ADAM23, ADAM28, ADAMTS1, ADAMTS4, ADAMTS5, ADAMTS7, ADAMTSL1, ADAMTSL4, ADAT2, ADCK2, ADCY4, ADCYAP1R1, ADGRA3, ADGRE5, ADGRG6, ADIPOR2, ADM, ADORA1, ADPRHL1, ADSS1, AFG2A, AGBL2, AGMAT, AGO4, AGPAT4, AGTPBP1, AGTR1, AGTRAP, AHCYL2, AIP, AJUBA, AKR1B15, AKR1C3, AKR7A2, ALCAM, ALDH1B1, ALDH1L2, ALDH6A1, ALG8, ALKBH7, ALPK2, ALPL, ALYREF, AMBRA1, AMD1, AMPH, AMZ2, ANAPC15, ANAPC7, ANGPT1, ANGPTL2, ANGPTL4, ANK3, ANKH, ANKLE2, ANKRD1, ANKRD10, ANKRD13A, ANKRD16, ANKRD29, ANLN, ANO1, ANP32E, ANPEP, ANTXR1, AP1B1, AP1S2, APBB1IP, APBB2, APEX1, APLP2, APOBEC3B, APOBEC3G, APOC1, APOD, ARF4, ARF6, ARHGAP1, ARHGAP11B, ARHGAP18, ARHGAP20, ARHGAP26, ARHGAP28, ARHGAP44, ARHGDIA, ARHGEF10, ARHGEF17, ARHGEF26, ARHGEF3, ARHGEF6, ARID3A, ARL6IP5, ARMC10, ARMC6, ARMCX1, ARPC5, ARRB1, ARRDC3, ARSJ, ASAH1, ASAP3, ASB1, ASF1B, ASIC1, ASNS, ASPM, ASPN, ATAD2, ATAD3B, ATAD5, ATG10, ATG14, ATOSA, ATP10A, ATP13A2, ATP13A3, ATP1B1, ATP2B4, ATP5MC1, ATP6AP2, ATP6V1A, ATP6V1B2, ATP6V1G2, ATP8B1, ATP9A, ATP9B, AUNIP, AURKA, AURKB, AUTS2, AVIL, AXL, AZI2, AZIN2, B3GALT2, B3GALT4, B3GNT5, BABAM2, BACH1, BACH2, BAIAP2, BAIAP2L2, BARD1, BAZ1A, BBS1, BCAR1, BCAR3, BCAS3, BCAT1, BCCIP, BCL2L11, BCL6, BDKRB1, BDKRB2, BDNF, BDP1, BEND6, BEST1, BEX4, BFSP1, BHLHE41, BICRAL, BIN1, BIRC5, BKGD, BLM, BLVRB, BLZF1, BMAL2, BMERB1, BMP1, BMP2, BMP6, BMS1, BNC1, BNC2, BOLA3, BORA, BORCS5, BPGM, BRCA1, BRCA2, BRINP1, BRIP1, BSCL2, BTBD8, BTN3A1, BTN3A2, BTN3A3, BUB1, BUB1B, C11orf65, C12orf75, C14orf93, C18orf54, C19orf47, C1GALT1, C1QBP, C1QTNF1, C1QTNF6, C1R, C1RL, C1S, C1orf54, C1orf56, C2CD2, C2CD3, C3orf80, C4orf46, C6orf132, C9orf72, CAAP1, CACYBP, CALCOCO1, CALD1, CALM2, CAMK1G, CAMK2N1, CAMKK1, CAMLG, CAMTA2, CAP2, CAPN3, CAPN5, CARD6, CASP6, CASS4, CAT, CAV1, CAVIN1, CBFA2T2, CBL, CBLN3, CBR3, CBS, CCBE1, CCDC122, CCDC146, CCDC15, CCDC171, CCDC174, CCDC191, CCDC28A, CCDC30, CCDC74B, CCDC91, CCIN, CCL2, CCN1, CCN2, CCN4, CCN5, CCNA2, CCNB1, CCNB2, CCND1, CCND3, CCNE1, CCNE2, CCNF, CCNG1, CCNG2, CCNI, CCR1, CCS, CCT5, CD109, CD276, CD68, CDA, CDC20, CDC25A, CDC25C, CDC42EP1, CDC42EP2, CDC42EP3, CDC45, CDC6, CDC7, CDCA2, CDCA3, CDCA5, CDCA7, CDCA8, CDCP1, CDH2, CDK1, CDK15, CDK19, CDK2, CDK2AP2, CDK5RAP3, CDK6, CDKN3, CDNF, CDO1, CEBPG, CEMIP2, CENPA, CENPE, CENPF, CENPH, CENPI, CENPK, CENPL, CENPM, CENPN, CENPO, CENPQ, CENPU, CENPV, CENPW, CEP126, CEP128, CEP162, CEP55, CEP68, CEP95, CFAP58, CFAP68, CFB, CFI, CFL1, CFL2, CHAC1, CHAC2, CHAF1A, CHCHD6, CHI3L1, CHI3L2, CHORDC1, CHPF, CHRNE, CHST15, CIART, CILP, CIMAP1B, CIP2A, CIRBP, CIRSR, CITED2, CIZ1, CKAP2, CKAP2L, CKAP4, CKS1B, CKS2, CLASP2, CLCA2, CLCN3, CLCN7, CLDN11, CLEC2B, CLEC2D, CLIC2, CLINT1, CLIP2, CLIP3, CLOCK, CLPB, CLSPN, CLTRN, CLYBL, CMBL, CMC2, CMKLR2, CMTM1, CMTM3, CMTM4, CMYA5, CNIH2, CNIH3, CNN1, CNN3, CNNM2, CNOT9, CNST, CNTNAP1, COASY, COL14A1, COL18A1, COLEC12, COQ2, CORO1B, CORO1C, COTL1, COX17, COX20, COX4I1, COX7A1, COXFA4L2, CPAP, CPD, CPE, CPED1, CPNE3, CPQ, CPT1A, CPXM1, CRACR2A, CRAT, CRBN, CREB3L1, CREB5, CREBRF, CREG1, CREM, CRIM1, CRLS1, CRMP1, CROT, CRY2, CRYL1, CSE1L, CSGALNACT1, CSNK2A2, CSRP1, CSRP2, CSTF2T, CTBS, CTDSP2, CTH, CTNNAL1, CTNNB1, CTNS, CTPS1, CTSA, CTSB, CTSD, CTSF, CTSH, CTSK, CTSL, CTSO, CUX1, CXCL16, CYB5D2, CYBC1, CYBRD1, CYC1, CYCS, CYFIP2, CYGB, CYP19A1, CYP1B1, CYP24A1, CYP7B1, CYRIA, CYTH2, DAP, DAZAP1, DBF4, DBP, DCAF13, DCAF5, DCBLD1, DCBLD2, DCHS1, DCLK1, DCN, DCP1B, DCTN4, DCUN1D5, DDA1, DDAH1, DDAH2, DDIAS, DDX21, DDX39A, DDX46, DEGS1, DENND10, DENND4C, DENND6B, DEPDC1, DEPDC1B, DESI1, DGAT2, DHCR24, DHCR7, DHFR, DHRS12, DHX15, DHX40, DIAPH1, DIAPH3, DIP2C, DIXDC1, DKK1, DKK3, DLC1, DLG4, DLGAP5, DMD, DNAAF11, DNAI3, DNAI4, DNAJB4, DNAJC4, DNAJC9, DNASE2, DNMBP, DNMT1, DNPEP, DOCK10, DOCK5, DPH5, DPT, DPYSL3, DRAM2, DRC3, DSE, DSEL, DSN1, DSP, DTL, DTNB, DTYMK, DUSP10, DUSP14, DYM, DYNLRB2, DYRK3, E2F1, E2F7, E2F8, EAPP, EBF1, EBP, ECM1, ECT2, EDNRA, EEIG1, EEIG2, EEPD1, EFHC1, EFNB1, EFR3B, EHD1, EHD4, EIF2B3, EIF2S3, EIF3D, EIF3F, EIF3H, EIF3J, EIF3L, EIF4B, EIF4E, EIF4E3, EIF4EBP1, EIF4G1, EIF5A, EIPR1, ELF2, ELFN1, ELOC, ELOVL6, ELP1, ELP2, EMD, EME1, EMG1, ENC1, ENG, ENOX1, ENPP4, ENTHD1, EPB41, EPG5, EPHA2, EPHX1, EPRS1, EPS15, EPYC, ERCC2, ERG28, ERICH2, ERMAP, ERMARD, ERMP1, ERN1, ESCO2, ETHE1, ETNK2, ETV1, EVA1A, EVC2, EVL, EWSR1, EXO1, EXOC6B, EXOG, EXOSC8, EXOSC9, EZH2, EZR, F3, F8, FADS2, FAM107B, FAM111B, FAM117B, FAM149B1, FAM20A, FAM89B, FAM8A1, FANCA, FANCB, FANCD2, FANCI, FAP, FAR1, FARSB, FASN, FASTKD1, FAT3, FAXDC2, FBLN1, FBLN2, FBLN5, FBXL20, FBXO32, FBXO43, FBXO44, FBXO5, FCER1G, FCHO2, FDPS, FDXR, FEN1, FER1L6, FERMT2, FEZ1, FGF2, FGF5, FGF7, FGGY, FHIP1B, FHIT, FHL2, FIBIN, FIGNL1, FILIP1L, FIRRM, FJX1, FKBP14, FKBP7, FLNB, FLNC, FMN1, FMNL1, FMNL2, FMNL3, FMO1, FN3K, FNDC1, FNTA, FOSL1, FOXD1, FOXM1, FOXO1, FOXP2, FRMD5, FRMD6, FRRS1, FSTL3, FTSJ1, FUBP1, FUS, FUT8, FXR1, FYN, FZD10, FZD3, G3BP1, GAA, GAB1, GAB2, GABARAP, GABARAPL1, GABBR2, GADD45B, GAL3ST4, GALC, GALNT12, GALNT15, GALNT6, GAMT, GARNL3, GART, GAS2L3, GAS6, GBF1, GBP1, GBP2, GCLC, GCNT4, GDF15, GDF5, GDNF, GEM, GEMIN8, GEN1, GFM2, GFPT1, GFPT2, GFRA1, GGH, GGT5, GHR, GID4, GINM1, GINS1, GINS2, GINS3, GINS4, GIPC2, GJA1, GJB2, GJC1, GK, GLG1, GLI2, GLIPR1, GLMP, GLRX2, GLS, GLUL, GMDS, GMNN, GMPPB, GNB5, GNG2, GNG7, GNPDA1, GNPNAT1, GNPTAB, GNS, GOT1, GPAM, GPAT3, GPATCH4, GPC4, GPC6, GPCPD1, GPHN, GPNMB, GPR137B, GPR176, GPR180, GPR3, GPRASP1, GPRASP2, GPSM2, GPT2, GPX4, GRAMD2B, GRAMD4, GRB10, GREM1, GRK3, GRK5, GRN, GRWD1, GSTCD, GSTM2, GSTM4, GSTO1, GTF2IRD2B, GTF3C3, GTF3C6, GTSE1, GUCY1A1, GUCY1A2, GUCY1B1, GUSB, GXYLT2, GYPC, GYS1, H1-10, H1-2, H1-5, H2AC11, H2AC13, H2AC14, H2AC21, H2AC4, H2AX, H2AZ1, H2BC11, H2BC12, H2BC14, H2BC18, H2BC3, H3C15, H3C2, H3C3, H3C7, H3C8, H4C1, H4C13, H4C3, HACD1, HACD2, HACD4, HADHB, HAS2, HASPIN, HAT1, HAUS8, HBP1, HDAC5, HDGF, HEATR1, HEBP1, HEBP2, HECA, HELLS, HEPH, HEXA, HEXB, HEY1, HGF, HIGD1A, HIPK3, HIVEP1, HIVEP3, HJURP, HLA-B, HLA-E, HMBS, HMGCL, HMGCS1, HMMR, HMOX1, HNRNPA2B1, HNRNPAB, HNRNPDL, HNRNPH3, HOXC8, HROB, HSD11B1, HSD17B11, HSPA4L, HTRA1, HTRA3, HYCC1, HYKK, HYLS1, HYOU1, IARS1, ICA1, ICMT, ID2, IDI1, IDS, IER5L, IFFO2, IFI16, IFITM1, IFITM10, IFNAR2, IFNGR1, IFT172, IFT22, IFT52, IFT80, IFTAP, IGBP1, IGFBP4, IL13RA1, IL15, IL16, IL17RD, IL1R1, IL1RN, IL20RB, IL33, IL36B, IL36R, IL4R, IL6, IL7R, ILK, IMMP2L, IMP3, IMPA2, INAFM1, INCENP, ING1, ING4, INHBA, INHBE, INO80B, INPP5D, INPP5K, INSIG1, INSR, INSYN2A, INTS7, IQCK, IQGAP3, IRAK2, IRAK4, IRF2BP2, IRS2, ISYNA1, ITGA11, ITGA3, ITGB5, ITM2B, IWS1, JADE1, JAM2, JARID2, JMY, JOSD1, JPT1, JUP, KANK1, KANSL1L, KAT6B, KAT8, KATNAL1, KCND2, KCNG1, KCNH1, KCNK15, KCNK2, KCNN4, KCNQ3, KCTD18, KCTD9, KDELR3, KDM3A, KDM5B, KDM7A, KDSR, KHDRBS3, KIAA0825, KIAA1143, KIAA1217, KIF11, KIF13B, KIF14, KIF15, KIF18A, KIF18B, KIF20A, KIF20B, KIF22, KIF23, KIF24, KIF27, KIF2C, KIF4A, KIF5B, KIFBP, KIFC1, KIRREL3, KITLG, KLF10, KLF11, KLF3, KLF9, KLHDC1, KLHDC8B, KLHL24, KLHL27, KMT5A, KNL1, KNSTRN, KNTC1, KPNA2, KRABD4, KREMEN1, KRT7, KRTAP1-5, KRTAP2-1, KRTAP2-2, KRTAP2-3, LACTB, LAMA2, LAMA4, LAMB1, LAMP2, LANCL1, LAP3, LARP4B, LAYN, LBR, LCE2A, LCLAT1, LCTL, LDAF1, LDB1, LEF1, LETMD1, LGALS3, LGALS8, LGALS9, LGR4, LHFPL2, LIMS2, LIN7A, LMAN2L, LMBR1L, LMBRD1, LMNB1, LMO7, LOX, LOXL1, LOXL3, LPAR1, LPAR3, LPAR6, LPCAT2, LRMDA, LRP4, LRP8, LRRC23, LRRC28, LRRC37B, LRRC49, LRRC59, LRRC75B, LRRC8B, LRRC8C, LRRK2, LSAMP, LTA4H, LTBP1, LTBP3, LTBP4, LXN, LY96, LYAR, LYPLAL1, LYRM9, LYSMD3, LYST, LZTFL1, MAD2L1, MAFB, MAGI1, MAGI2, MAK16, MALT1, MAN1A1, MAN1C1, MAN2A1, MAN2B1, MAN2B2, MAP1B, MAP1LC3A, MAP2K3, MAP2K5, MAP3K12, MAP3K4, MAP3K7CL, MAP4K4, MAP6, MARCKS, MARCKSL1, MARK4, MASTL, MATN3, MBD3, MBNL1, MBTD1, MCM10, MCM2, MCM3, MCM4, MCM5, MCM8, MCUB, MDK, MDM2, ME1, MEAF6, MED29, MEDAG, MEF2C, MELK, MERTK, MESP2, METTL27, METTL4, METTL9, MEX3B, MFAP3, MFAP4, MFAP5, MFGE8, MFSD2A, MGAT5, MGLL, MGME1, MGP, MGST2, MICAL2, MICAL3, MICALL1, MICB, MICOS10-NBL1, MILR1, MIMS2, MIS18A, MKI67, MKRN1, MLF1, MLLT11, MLLT3, MMD, MMP1, MMP13, MMP14, MMP16, MMP19, MMP9, MMS22L, MND1, MOCOS, MPDU1, MPG, MPHOSPH6, MPP4, MPPE1, MRPL10, MRPL12, MRPL13, MRPL42, MRPL45, MRPL46, MRPS18B, MRPS27, MRTFA, MSMO1, MSRB3, MST1, MT1E, MT1F, MT1G, MT1M, MTA3, MTFR1, MTFR2, MTHFD1, MTHFD2, MTIF2, MTMR11, MTRR, MTSS1, MTURN, MVB12B, MXI1, MXRA8, MYADM, MYBL1, MYBL2, MYCT1, MYEOV, MYH15, MYL12A, MYL6, MYL9, MYLK, MYO10, MYO19, MYO1B, MYO1D, MYRFL, N4BP2, N4BP2L1, NAA15, NAALADL2, NABP1, NACC1, NAMPT, NANS, NARF, NAV3, NBL1, NBPF10, NBPF14, NBPF19, NBR1, NCAPG, NCAPG2, NCAPH, NCEH1, NCLN, NCOA7, NCS1, NDC1, NDC80, NDEL1, NDRG4, NDST1, NDUFB5, NEB, NEDD4, NEFL, NEFM, NEGR1, NEIL3, NEK1, NEK2, NEK7, NEK9, NELFCD, NEURL2, NEXN, NF2, NFATC1, NFATC4, NGF, NHLRC3, NHSL2, NIBAN2, NID1, NID2, NIF3L1, NINJ1, NIP7, NISCH, NLRP10, NOA1, NOB1, NOC3L, NOCT, NOL6, NOP16, NOPCHAP1, NOTCH2, NPAS2, NPDC1, NPHP3, NQO2, NR1D1, NR1D2, NR2F1, NRG1, NRIP1, NRIP3, NRM, NRSN2, NSA2, NSD2, NSMCE1, NSMCE2, NSUN2, NTPCR, NUAK1, NUAK2, NUCB1, NUDCD1, NUDCD2, NUDT2, NUF2, NUMA1, NUP153, NUP155, NUP188, NUP35, NUP58, NUP88, NUSAP1, NYNRIN, OCRL, ODF2L, OGA, OGFOD1, OGFR, OGFRL1, OGN, OIP5, OLFML1, OLFML2A, OLFML2B, OLFML3, OPN3, OR52D1, ORAI3, ORC1, ORC6, ORMDL2, OS9, OSBPL1A, OSBPL5, OSBPL8, OSER1, OSR1, OSTF1, OTUD1, OXA1L, OXSR1, P3H2, P4HA3, P4HTM, PAK1IP1, PALLD, PALM, PALM2AKAP2, PAM, PARD3, PARD6G, PARP2, PARPBP, PATJ, PBK, PBX1, PBXIP1, PC, PCBD1, PCBP3, PCBP4, PCCA, PCDHB10, PCDHB13, PCDHB16, PCDHB5, PCDHB8, PCED1A, PCK2, PCM1, PCMTD1, PCMTD2, PCNX2, PCSK1, PCSK7, PDCD1LG2, PDCL3, PDE1C, PDE3A, PDGFC, PDGFRA, PDGFRB, PDGFRL, PDHB, PDK2, PDK3, PDK4, PDLIM2, PDLIM5, PDP1, PDPN, PDSS1, PEA15, PEG10, PELI2, PER2, PER3, PFAS, PFDN5, PFKP, PFN1, PGAP2, PGAP3, PGD, PGK1, PHACTR2, PHB1, PHC1, PHF14, PHF21A, PHF3, PHLDA2, PHYH, PIAS3, PIEZO1, PIGC, PIGT, PIGW, PIK3C2A, PIK3CD, PIK3IP1, PIK3R1, PIM1, PIP5K1A, PITPNC1, PIWIL4, PJVK, PKIG, PKP4, PLAG1, PLAUR, PLBD2, PLCB1, PLCB3, PLCD1, PLCL1, PLD1, PLD2, PLD3, PLEKHA5, PLEKHF1, PLEKHG1, PLEKHH2, PLEKHM2, PLIN2, PLK1, PLK4, PLOD2, PLP1, PLPP3, PLS3, PLSCR4, PLTP, PLXDC1, PLXDC2, PLXNA3, PLXNA4, PLXNB1, PLXNC1, PLXND1, PMEPA1, PMP22, PMPCB, PNRC1, PODN, PODXL, POGLUT3, POLA2, POLD2, POLD4, POLE, POLE2, POLG, POLL, POLQ, POLR1D, POLR1G, POLR2L, POLR3B, POLR3G, POLR3H, POP1, POU2F1, POU2F2, PPARGC1A, PPDPF, PPIL1, PPIL6, PPM1D, PPM1L, PPM1M, PPP1R13L, PPP1R14B, PPP2R3A, PPP2R5A, PPP5C, PPRC1, PRC1, PRCP, PRDM11, PRDM4, PRDX3, PRELID1, PRG4, PRIM1, PRKAB1, PRKAG2, PRKAR1A, PRKN, PROS1, PRPF3, PRPS1, PRPS2, PRR11, PRRC2A, PRRT1, PRSS23, PRTG, PSAP, PSAT1, PSD3, PSG4, PSG5, PSG9, PSMB3, PSMC3IP, PSMD1, PSMD12, PSMD14, PSMD2, PSME3, PSRC1, PTEN, PTGDS, PTGER2, PTGES, PTGFR, PTGFRN, PTGS1, PTHLH, PTPN14, PTPN2, PTPRB, PTPRF, PTPRG, PTPRN, PTPRS, PTPRU, PTS, PTTG1, PTX3, PUM3, PVR, PXK, PXN, PXYLP1, PYCARD, PYCR1, PYCR3, PZP, QSOX2, RAB13, RAB1B, RAB23, RAB27A, RAB27B, RAB31, RAB36, RAB38, RAB3B, RAB3IL1, RAB7B, RAB9A, RABGAP1L, RACGAP1, RAD23A, RAD51, RAD51AP1, RAD51B, RAD54L, RALGAPA2, RALGDS, RAN, RANBP1, RANGAP1, RAPH1, RARRES1, RARS1, RASA4, RASD1, RASGRP1, RASSF4, RAVER1, RAVER2, RB1, RB1CC1, RBBP4, RBL1, RBM14, RBM14-RBM4, RBM22, RBM25, RBM28, RBM43, RBMX2, RCAN1, RCBTB2, RCC2, RDH10, RDH11, RECK, REEP4, REEP6, RESF1, RETREG1, RETREG2, REV3L, RFC2, RFC3, RFC4, RFTN2, RFWD3, RGL2, RGMA, RGMB, RGS10, RGS17, RGS4, RGS5, RHBDD2, RHBDL2, RIN2, RIN3, RIOX2, RMI1, RNASEH2A, RNASEH2C, RNASEL, RNASET2, RND3, RNF103, RNF122, RNF125, RNF130, RNF144A, RNF150, RNF169, RNF19B, RNF20, RNF24, RNF6, RNGTT, ROR2, RPL12, RPL22L1, RPL39L, RPL5, RPRD1A, RPS6KA2, RPS6KA5, RPUSD4, RRAGB, RRAS2, RRM1, RRM2, RRP36, RRS1, RSU1, RTN2, RTN4, RTN4RL2, RTTN, RUFY3, RUMY1, RUMY2, RUMY3, RUMY4, RUNX2, RUVBL1, RWDD2A, S100A3, S100A4, S1PR1, SACK1D, SACK1G, SACM1L, SACS, SAE1, SARAF, SARM1, SASS6, SAT1, SAT2, SATB1, SAV1, SBDS, SCAF1, SCAP, SCD, SCD5, SCFD2, SCG2, SCLT1, SCML1, SCN8A, SCN9A, SCNN1D, SCP2, SCPEP1, SCX, SDCBP, SDSL, SEC14L2, SEC23A, SEC24C, SELENBP1, SELENOI, SELENOO, SELENOP, SELENOW, SEMA3A, SEMA4C, SEMA6C, SEMA7A, SEPSECS, SERINC2, SERINC5, SERPINB4, SERPINB7, SERPINE1, SERPINE2, SERPINF1, SERPING1, SERPINH1, SERTAD4, SESN1, SESN3, SESTD1, SEZ6L2, SFPQ, SFR1, SFRP2, SFXN1, SGCB, SGIP1, SGK1, SGMS2, SGO1, SGO2, SGTB, SH2B3, SH2D4A, SH3BGRL, SH3BP5, SH3PXD2B, SH3RF1, SHC4, SHCBP1, SHF, SHFL, SHISA4, SHOX2, SIAE, SIAH1, SIK2, SIK3, SIPA1L2, SIPA1L3, SIRAL2, SIRT2, SIX5, SKA1, SKA2, SKA3, SKP2, SLC12A4, SLC12A6, SLC14A2, SLC16A2, SLC16A4, SLC16A6, SLC16A9, SLC17A9, SLC19A1, SLC1A1, SLC1A2, SLC1A3, SLC1A4, SLC1A5, SLC20A2, SLC22A17, SLC22A23, SLC22A5, SLC25A10, SLC25A22, SLC26A8, SLC27A1, SLC27A3, SLC29A1, SLC29A3, SLC29A4, SLC2A1, SLC2A6, SLC35B1, SLC36A4, SLC38A1, SLC38A5, SLC39A7, SLC43A1, SLC43A2, SLC43A3, SLC44A1, SLC44A2, SLC44A3, SLC46A1, SLC48A1, SLC4A4, SLC67A1, SLC6A9, SLC7A1, SLC7A11, SLC7A5, SLC7A6, SLC7A7, SLC7A8, SLC8A1, SLC8B1, SLC9A9, SLIT2, SLIT3, SMAD6, SMAD9, SMAP1, SMC1A, SMC2, SMC4, SMG5, SMIM14, SMIM20, SMO, SMOX, SMTN, SMUG1, SMURF2, SMYD3, SNAI2, SNAP29, SNAPC3, SNCAIP, SNED1, SNRPA, SNRPA1, SNRPB, SNRPG, SNTB1, SNX10, SNX24, SNX25, SNX30, SNX9, SOCS2, SOCS6, SOD2, SORT1, SOX4, SOX5, SP110, SPACA9, SPAG5, SPATA6, SPATA7, SPC25, SPDL1, SPEF2, SPG21, SPIDR, SPOCK1, SPON1, SPPL3, SPRY1, SPSB3, SPTLC3, SQLE, SQSTM1, SREBF2, SRF, SRGAP3, SRGN, SRPX, SRPX2, SRRT, SRSF1, SRSF3, SRSF7, SRSF9, SSBP2, SSC5D, SSPN, SSR3, ST3GAL4, ST3GAL5, ST3GAL6, STAMBPL1, STARD10, STARD3, STARD4, STARD7, STAT3, STAT5A, STC2, STEAP1B, STIL, STIM2, STIP1, STK10, STK32B, STK39, STN1, STX17, STX2, STXBP6, SUGP2, SULF2, SUSD1, SUSD2, SUSD6, SUV39H1, SUV39H2, SVIL, SYDE1, SYF2, SYN1, SYNDIG1, SYT7, SYTL3, TACC3, TAF12, TAF13, TAGLN, TANGO6, TAOK3, TAPBPL, TARDBP, TBC1D15, TBC1D22A, TBC1D2B, TBC1D3, TBC1D3G, TBC1D3L, TBC1D8, TCEA2, TCEA3, TCERG1, TCF19, TCF25, TCP11L2, TCTN1, TDP2, TDRD3, TDRD7, TEAD2, TECTA, TEF, TEK, TENM2, TENT5A, TES, TEX30, TFDP1, TFDP2, TFPI, TFRC, TGFB3, TGFBR3, THBS1, THG1L, THNSL2, THOC3, THRA, THY1, THYN1, TIAL1, TIGD7, TIMELESS, TIMM17A, TIMP3, TIPARP, TIPE1, TK1, TK2, TLR6, TMC7, TMEM106A, TMEM116, TMEM117, TMEM130, TMEM135, TMEM150C, TMEM165, TMEM171, TMEM184B, TMEM192, TMEM205, TMEM232, TMEM237, TMEM254, TMEM26, TMEM267, TMEM38B, TMEM47, TMEM62, TMEM91, TMPO, TMTC4, TMX4, TNFAIP8, TNFRSF11B, TNFRSF12A, TNFRSF21, TNFSF10, TNFSF11, TNKS, TNS3, TOMM40, TOMM7, TOP1MT, TOP2A, TP53INP1, TPCN1, TPGS1, TPI1, TPM1, TPM3, TPP1, TPRG1, TPRG1L, TPX2, TRABD2A, TRAF3IP2, TRAM2, TRANK1, TRAP1, TRDMT1, TREM1, TRIB2, TRIL, TRIM14, TRIM16, TRIM22, TRIM37, TRIM4, TRIM47, TRIM59, TRIM6, TRIM69, TRIP13, TRMT10A, TRMU, TRO, TROAP, TRPS1, TSC2, TSC22D1, TSC22D2, TSHZ2, TSLIG3A, TSLIG3B, TSPAN11, TSPAN2, TSPAN5, TSPAN6, TSPAN9, TSPYL2, TTC12, TTC39C, TTC7A, TTK, TTLL3, TTLL7, TTPAL, TTYH2, TUBA1A, TUBA1B, TUBB2A, TUBB4B, TUBB6, TUBB8, TUBD1, TUBE1, TUBG1, TUBG2, TXLNB, TXNDC16, TXNIP, TXNRD1, TXNRD2, TYMS, U2AF1, UAP1, UBASH3B, UBE2C, UBE2H, UBE2K, UBE2L6, UBE2N, UBE2R2, UBE2S, UBE2T, UBE4B, UBTF, UCHL1, UCHL3, UCHL5, UCK2, UFC1, UGCG, UHMK1, UHRF1, UNC13A, UNC79, UNC93B1, UQCC2, USP10, USP14, USP24, USP30, VAMP2, VARS1, VASH1, VASH2, VASP, VBP1, VDR, VEGFC, VEPH1, VGLL3, VGLL4, VIM, VIPAS39, VIT, VMA22, VOPP1, VPS11, VPS26B, VRK1, VSIG2, VSTM4, VWA5A, WARS1, WARS2, WBP1L, WDCP, WDFY2, WDR1, WDR19, WDR31, WDR4, WDR44, WDR48, WDR59, WDR76, WDR77, WEE1, WHR1, WHRN, WIPI1, WLS, WNK1, WNK4, WNT5A, WNT5B, WSB1, WSB2, WWC2, WWOX, WWP1, WWTR1, XPNPEP2, XPOT, XRCC1, XRCC2, XRCC3, YIF1B, YKT6, YPEL2, YPEL3, YPEL4, YWHAH, ZBED8L, ZBTB47, ZC2HC1A, ZCCHC14, ZCCHC2, ZCCHC7, ZCWPW1, ZDHHC1, ZDHHC14, ZDHHC15, ZDHHC16, ZDHHC21, ZDHHC6, ZDHHC8, ZER1, ZFP14, ZFYVE16, ZGRF1, ZHX1, ZHX2, ZHX3, ZKSCAN1, ZMAT3, ZNF12, ZNF135, ZNF138, ZNF14, ZNF175, ZNF184, ZNF227, ZNF254, ZNF267, ZNF277, ZNF287, ZNF3, ZNF331, ZNF34, ZNF350, ZNF354B, ZNF358, ZNF404, ZNF415, ZNF416, ZNF426, ZNF43, ZNF436, ZNF44, ZNF442, ZNF503, ZNF510, ZNF521, ZNF528, ZNF554, ZNF558, ZNF570, ZNF596, ZNF608, ZNF610, ZNF624, ZNF625, ZNF626, ZNF664, ZNF667, ZNF668, ZNF682, ZNF697, ZNF710, ZNF713, ZNF737, ZNF829, ZNF83, ZNF844, ZNF846, ZNF880, ZNF91, ZNHIT3, ZNRF1, ZSCAN2, ZWILCH, ZWINT, ZYX
